Paper: PMC7273420
Gene lists read by software from the paper's tables and supplementary files (Rummagene). Names were converted to human gene symbols, whatever the organism studied; row order is not kept.

Column: BMRI2020-1705387.nxml--Gene_name
Caption: CCDCs, CFAPs, DNAHs, and TEKTs were enriched in the microtubule cytoskeleton and cilium morphogenesis/movement (**Table 1**)  Downregulated genes involved in cilium biogenesis and movementARMC3ARMC4BBOF1CCDC110CCDC113CCDC13CCDC146CCDC151CCDC153CCDC169CCDC173CCDC33CCDC39CCDC60CCDC65CCDC81CCDC96CCNOCEP126CFAP126CFAP161CFAP221CFAP43CFAP44CFAP52CFAP70CFAP74CFAP77DAW1DCDC2DEUP1DNAAF1DNAH1DNAH10DNAH11DNAH2DNAI1DNAI2DNAJB13DNALI1DRC1DRC7EFCAB12EFCAB5EFHBEFHC1FOXJ1IQCDIQCGIQUBJHYKIF27KIF6LCA5LCA5LLRGUKLRRC6MAKMAP1BNEK10NME5RP1SPAG17SPAG6SPAG8SPEF2STMND1TEKT1TEKT2TEKT3TPPPTTC25TTC21ATTLL8TTLL9TUBA4AWDR63WDR66WDR78ZMYND10
Genes (80): DNALI1, CFAP184, CFAP126, TTC21A, CFAP221, CFAP70, ZMYND10, DRC10, DNAJB13, EFCAB5, CFAP263, DNAI3, CCDC169, DNAI2, NME5, TUBA4A, CCDC81, ODAD2, ODAD4, DNAAF11, TPPP, LCA5, EFHC1, TEKT2, CCDC33, CCDC60, DRC12, TEKT1, DNAI4, DNAH10, DCDC2, CEP126, BBOF1, CFAP43, DAW1, DEUP1, CCDC39, SPAG8, MAK, IQUB, ODAD3, CCNO, EFHB, DNAH11, STMND1, CFAP52, DNAH1, LCA5L, SPAG17, CFAP44, KIF6, CCDC146, LRGUK, FOXJ1, SPEF2, DNAI1, DRC9, DRC2, CCDC110, KIF27, CCDC13, CFAP74, DNAH2, RP1, CFAP251, CFAP161, TTLL9, CFAP77, DRC7, EFCAB12, ARMC3, MAP1B, NEK10, JHY, DRC1, DNAAF1, TTLL8, SPAG6, TEKT3, CFAP210
